Paper: PMC12127631 (part 2 of 12)
Gene lists read by software from the paper's tables and supplementary files (Rummagene). Names were converted to human gene symbols, whatever the organism studied; row order is not kept.

Column: mmc3.xlsx-2-Unnamed_0
Genes (2382): ZNF512, TMC8, TLK1, TMX3, GSK3B, BRD10, MT-ATP6, LUC7L2, TMEM178B, CNOT10, PPP4R2, CHERP, ATAD1, SLC35F2, CERS4, RAB11FIP3, TOR1AIP1, STT3A, ARMH3, SCFD1, NUBPL, SH3GL1, MAST2, PRIMPOL, IMMP1L, GPATCH2L, SIAH2, KANSL3, SPATS2, MB21D2, ADAT2, CIITA, OPA1, NPRL3, STARD4, USP10, CMTR1, ANKHD1, VPS13A, TYK2, ZNF589, PRKCB, IWS1, RELL1, SNX13, DCUN1D2, PSD4, HIBADH, SEC23B, CEP295, CDC25C, HLCS, EXOC2, ZNF251, PITPNB, RICTOR, GRAP2, MED15, BABAM2, DIP2B, ZRSR2, BLTP1, DPY19L1, GALM, CA5B, TAF15, UEVLD, CEP85, FOXK1, UBE3A, NT5C3A, SETX, NUMA1, CD226, STARD9, GK5, PRKAR1B, PPP4R3B, RAD50, DDX10, MAP3K5, RAB27A, ECE1, RBM25, FNBP1, CEP290, MAP4K5, ZNF407, TMEM131, CLEC16A, PXK, LARS2, MSI2, TMEM41B, PHF8, KDM5A, DNAJC5, COG3, TMCO4, SCAPER, PHTF2, PPP2R2D, STX18, PARN, CHD3, DPP9, STX17, DIPK1A, LMBR1, EML4, BTBD10, HELQ, YTHDF3, RAB3GAP2, ADAM19, RNF216, ABCB10, TRAPPC12, TNRC6C, NCOA2, PPIL2, ANTXR2, CEP164, PIGG, PDE7A, TM9SF4, UTRN, ARMC8, GPR180, CBFA2T2, SMURF1, SLC38A11, SECISBP2, TWSG1, RPS6KB1, NSUN2, RUBCN, ZNF529, CARD8, POLD3, WIPF2, LRRC23, RCOR3, RALY, TMEM209, MAPK9, FAM120A, ABCC1, COX10, ELK4, ODR4, LCORL, RABGAP1L, TEX14, R3HDM2, RBM12B, OPA3, ATG16L2, NR2C2, RECK, CEP120, NGLY1, AGO3, ALG9, ANKRD12, ACO2, GNB1, ZFAND6, BRF1, IQSEC1, AHCTF1, MAGT1, FAM222B, ZGRF1, TARBP1, ANKRD36C, CAAP1, IPPK, MIER1, DHDDS, SYNE1, QTMAN, ABI2, LARP4B, COMMD1, CRLS1, GTF3C3, MYO9A, EEF1AKMT2, UPF2, PTER, PIAS2, MPPE1, PKD2, ERCC3, SEC22C, CEP152, NPIPB5, RANBP10, SETDB1, ABCB7, MAN2A1, KDM1A, STT3B, PBRM1, KIAA0232, GGA3, GNG2, DGCR2, CCP110, MYO1D, NFYC, TGFBR3, ABCD3, MYO9B, GLE1, KDM4A, RELCH, SAMD4B, AGFG2, RIC8B, NSD1, CCDC88B, RTTN, PGAP1, ZNF587B, DENND4C, DCAF15, ZFX, IL21R, CRLF3, BBX, DCAKD, CDK8, EXOG, RSL1D1, MTMR12, TRNAU1AP, ATP11A, KDM4C, SHLD1, LENG8, GOLPH3, SLC2A13, CEP83, GALNT7, PDPR, MYH9, SYMPK, UGGT1, PDK3, DNHD1, PI4K2B, PTPRA, SEL1L3, SYTL3, ZNF292, ATR, TSPAN5, SLC25A33, EIF4E3, ENOX2, MTFR1, SLC30A9, MDN1, PXN, SUFU, CCDC12, ZBTB35, CAMK2D, TNRC6A, TCF12, ZNRF1, NPIPB4, LSG1, KIF21B, PKNOX1, SETD5, SLC35D4, SACM1L, MAMLD1, TRRAP, TBC1D32, ARHGEF3, C2CD3, TRIM13, DOT1L, KDM2A, ZC3H7B, ASXL1, ZMYM2, PPFIBP1, PIP4K2A, SPTLC2, SIRAL2, SMPD4, SLC10A7, CHKA, TANK, SLC35E1, BIRC6, TRPM2, YTHDC2, MTO1, TMEM181, POU2F1, SLC16A11, PPP3CA, LNPEP, VKORC1L1, GPATCH2, CLSTN1, RAP1A, PIP5K1A, CDC16, KLHL20, RBBP5, INTS6, PPM1D, ST3GAL2, IST1, RNGTT, TRPM7, CYRIB, CSNK1G3, ZNF721, ASB3, PRMT9, ZNF195, BICRAL, XPO7, KIF3B, FUBP1, SLAMF7, ALMS1, TTC21B, CSPP1, CRAMP1, MCTP2, MYSM1, PSMD5, POLG2, MNAT1, CLYBL, CHD8, ZAP70, SYNJ2, TMED8, PTDSS1, CSNK1G2, SLC20A1, SS18L1, VPS26C, SLC39A9, STAM, GOLGA4, PHF14, DIAPH1, SMC6, COG7, GATAD2A, STXBP5, PIGU, LIMK2, ATP8B4, NFAT5, LMF1, SPPL3, SLFN12L, LYST, RALGAPA1, ZNHIT6, TRIM33, KIF13B, FAM168A, ZCCHC7, LCP2, FBXO34, SEC24A, ELL2, TMEM161B, SENP2, SLC2A11, NRF1, ICE2, EFCAB11, XPO1, SLC25A25, UBE2G2, LRBA, CHST11, EYA3, CWC27, ZNF83, SLFN11, NUP54, CERS6, CARD11, PPP3CC, GCH1, PRR14L, CWF19L2, USP22, HPS3, UQCC1, OSBP, SLC7A11, ALG6, VPS54, DOCK8, GIGYF2, RBM26, CWF19L1, TSHZ1, CLASP1, SKI, PPHLN1, MFN1, SLC39A8, UBR5, C9orf85, SIK2, CDC27, CCNL1, LRSAM1, GTPBP2, ABI1, TAB2, TET3, HEATR3, PPP1R16B, SAP130, TRMT61B, MAML1, HEXD, DDX31, QTGAL, CEP44, TNF, MCPH1, ARID2, VAPB, FBXO11, ZNF782, EIPR1, PTBP3, OXR1, WDR7, ERCC5, HIVEP3, PCGF6, DGCR8, UIMC1, SELENOO, EXD3, TADA2A, KPNA6, PIGK, TMEM260, SCAF4, RNF38, TRIT1, STRBP, GRK5, ZRANB3, NAA15, RBM27, LUC7L, LUC7L3, FAM133B, MAN1A1, TTI1, SMC5, TES, SMARCC1, POGZ, HP1BP3, PTPN22, NCOA5, TRIM24, ZNF266, OTUD4, UBA6, FERRY3, MTF2, PLCXD2, DGLUCY, ACER3, WDR59, SUGP1, ATXN2, EML2, EXOC6, PPIP5K2, EIF4E, WRNIP1, AKAP11, CNOT4, NBEAL2, TRMU, WDR89, CDRT4, PRORP, PHLPP1, RHEB, GNPTAB, BLTP2, CEP162, MCM9, GPBP1L1, NTAQ1, KMT2B, TAF4, SGMS1, AGL, TRIP11, GPBP1, MCU, RRBP1, G2E3, DNMT3A, SLC12A2, TUG1, ZNF789, MIOS, SUCLG2, URI1, EPS15L1, WDPCP, MARK2, ACAD11, ZDHHC14, TMEM245, RAB6A, RBM14, TTC17, ZDHHC21, IQGAP2, SRSF11, PRKCE, MAST4, PNKP, CCNT1, SEC31B, CARNMT1, DDHD1, BMERB1, MT-ND4, ZNF592, BPTF, AGTPBP1, RNF149, SEC22A, FHIP2A, THADA, AKNA, EDEM1, MPZL1, MCM3AP, UHRF2, DIS3L2, ABHD2, ESCO1, VPS53, CNTROB, PDHX, GALNT11, KMT2D, AATF, CDK19, PRPF3, NEDD1, MADD, SLC35A1, UBE2Q2, PTEN, ZFYVE28, CCDC93, RSRC1, DNM1L, AAK1, WARS2, NEMP1, ZNF335, KDM4B, ZMYM5, NCOA1, MYBL1, NOL10, BRD9, ATF7IP, OGA, UMAD1, KMT2E, PHKA2, YES1, DPYD, STRN3, PIK3CD, TPP2, CMTM7, KYAT1, FYCO1, ASCC3, TTC7A, ZNF254, CHEK2, TMEM65, POC5, CRIM1, VPS13B, PRPF39, ADARB1, MOGS, CCNH, CLIP4, KIAA0319L, SPG11, PRKRIP1, ADNP, HACD2, DCAF6, ZNF430, TOX, HS3ST3B1, CRACR2A, IPO11, TBC1D14, ITCH, DPP4, SPIN1, PRKD2, TAMM41, ORC3, KSR1, ZW10, MRE11, DCAF16, GOLM2, ABHD17B, MT-ND2, EDEM3, TASOR2, TSC22D2, RIC1, DOCK10, HDAC8, TRIP12, IPO8, EPC2, SEC16A, MT-ND3, SMG1, CSNK1G1, CEP128, DEAF1, PUM2, BRAF, PDSS2, SLC33A1, FGGY, SMURF2, FRMD8, SMARCA2, LRCH1, POLH, FBXO28, GTF3C1, RPA1, OTULIN, ARID5B, DSTYK, FAM193B, GORASP2, FBXW7, SPECC1L, KLC1, GFM2, INTS7, KHDC1, VPS13D, USP48, SLA2, RNF169, ZDHHC20, ANAPC1, SYNE3, ARFGEF1, NPLOC4, MTG1, MIA2, SREK1, GLG1, SKIC3, TBC1D1, ACTN4, MMP25, MT-ND1, FBXL17, MROH1, ZBTB25, PPCDC, ATP8A1, WDR44, METTL17, SP140, CSTPP1, MBD5, IL1RAP, IFT80, ATE1, TUBGCP3, PRKD3, PPIL3, CCAR1, SUMF1, MAPK8, USP36, MLLT6, LSS, SUGP2, GGNBP2, INTS6L, MLLT3, STK39, SLC1A4, MACF1, SMARCA4, MSH3, ITSN2, RSU1, VPS8, TENT2, ANKFY1, RPRD1A, ERMP1, ATXN2L, PIEZO1, ATP9B, SUCLA2, UVRAG, USP9X, SEC63, POLR2B, RNF34, POLR1A, PHF20L1, GMDS, DENND6A, IKBKB, SEC24D, KDM2B, HIBCH, AKAP8L, DCP1A, MTMR3, CD58, STAG1, POLG, STIM1, UBR2, HGS, SPATA13, MTMR9, USPL1, LRRC41, MGME1, PAAF1, CARF, NELFB, DOCK2, NSRP1, ATRN, DBT, DTNB, PCGF3, RYBP, ZMYND8, XRRA1, KAT6A, CHD9, DNAJC10, FLVCR1, AGPAT3, DOCK11, MRTFA, KANTR, NCOA6, USP12, KANSL2, FOXK2, RANBP3, ELMO1, NUP93, TTLL3, GOLGA8B, CUL5, CBL, ZNF92, GTF3C2, ARFIP1, LPCAT1, KCTD9, ITFG1, FUBP3, UXS1, MAP3K4, SCMH1, AQR, SLC25A36, ADIPOR2, ARHGEF12, DTNBP1, MAP3K3, KMT2A, MTX3, ZHX3, NVL, DNAJC13, PTPN11, TRIM14, GARS1, CSTF3, USP11, TGIF2, ZBTB11, KNTC1, IFT88, DIAPH2, SENP1, SYNJ1, GARRE1, TYW5, ENTPD1, FAN1, KPNA3, PANK3, AKAP8, PCNT, BCR, CHD2, SLC25A17, LRRC28, RDX, CCDC134, RBM33, TRAF1, SRGAP2, MAP4, JAK2, TBL1X, ELOVL6, DHTKD1, THUMPD2, BTBD1, APC, RAD51B, FAM149B1, SERGEF, BMAL2, EIF2B3, CCNL2, PRDM2, RMDN3, ING5, MYO1F, EEFSEC, PHTF1, RMND1, ATG10, ARB2A, TVP23C, BTAF1, NOD1, ELP1, ZNF780B, MBTPS1, MTOR, TMCC1, UBR4, TSLIG3B, RANBP9, RNF4, SPAG1, NEU3, SRSF4, NUP88, OSBPL8, SENP5, NIPA1, USP24, PACS2, ATG4B, FBXL18, LMBRD1, FOXN3, SLFN13, DCUN1D4, BRCC3, INSYN2B, ARHGAP30, MAU2, PKN2, CLIP1, SAMTOR, PHF2, DENND4B, ZNF638, USP20, CNKSR2, PEX13, LEMD3, PI4KA, PPP4R3A, RBM15, RFFL, CUL1, GNE, CELF2, GAK, MAPKAPK5, ACAP2, PDS5B, SLC25A12, UNK, CNOT6, RALGAPB, SFSWAP, FTO, LARP1B, SLC9A1, MCCC1, CEP112, TSPOAP1, RBM5, TRAPPC13, ZNF451, GLCCI1, IKZF1, DOP1A, TFCP2, MAPKBP1, TBK1, TRIM26, ATL2, MPHOSPH9, CCDC91, MGAT5, PPTC7, PRKX, CAND1, EPS15, SUSD6, DAG1, MAVS, DCTN5, MIB1, CROCC, ELOVL5, DNAJB14, MASTL, EPM2AIP1, NACC1, ZNF644, USP42, SPTLC1, SFMBT2, MAP2K4, SLC35A3, BTBD7, FYN, NOCT, RGS9, PTPRJ, WAC, MBNL1, VGLL4, ATXN7, PDE8A, FNIP1, DELE1, SLX4IP, MT-ATP8, SPIDR, FAF2, LMO7, CRK, ATP2A3, PLEKHA2, ANKRD13C, GOSR1, GOLGA8A, TASP1, CCDC125, ULK4, ZNF611, OGDH, SCAI, USP33, OGT, TMTC4, EDARADD, MLH3, SOAT1, FANCM, FAR1, MON2, NEK11, TMC6, THEMIS, NSL1, GABPB2, ICE1, PRDM4, HIVEP1, MGRN1, IPO9, PRIM2, MED26, KATNBL1, PROSER1, R3HCC1L, ANKRD13D, PRKAA1, RPS6KA3, TRA2A, TNRC18, APAF1, LRRC8C, NEK9, ANAPC7, LIN54, NUP205, RFX7, PANK2, XYLT1, SH2D3C, KLHDC4, CDK5RAP2, TRIM56, NUDCD3, GPHRA, GTF2F2, NAA16, CUL3, NR3C1, LIN52, TENT4B, MDM4, CDR2, FCHO1, CRYBG1, DHFR, LUZP1, ANKRD11, PEDS1, SART3, URGCP, TATDN2, SLC15A4, WDR75, MINK1, PWWP2A, DAAM1, GAPVD1, TUBGCP5, TMEM259, TIAM2, GON4L, DIP2A, RBMS1, LDLRAD4, CRKL, UBE2O, ITGAL, GPATCH8, AFF1, MCF2L2, RPAP2, NCOR1, RFC1, EIF4G3, ADGRG5, ZNF37A, SIPA1L1, PIK3C2A, CDK12, INO80, HDGFL3, AP2B1, PREP, FNBP4, MED13, DCAF10, CASC3, ATF6, NUP160, UBE2G1, MRRF, RCL1, SF1, SEC23A, OSBPL3, ZNF445, KLHL8, FAR2, SPG7, TFRC, FBXO42, ZNF398, TNK2, LPIN1, SLMAP, NEK7, CEP250, ZFAND3, DUS2, PSPC1, SPATS2L, MAPK14, POLR1C, ZC3H14, DENND4A, GPRIN3, PLAA, SETD3, XKR6, ZNF678, SCLT1, PUDP, FBXW2, ST3GAL3, SLF2, NME7, SETBP1, NSMCE2, OXSR1, DCP2, FAM13B, TUBGCP4, GNB5, E2F2, POLR3B, TRAF3, ZMYND11, UBP1, CAMKMT, LRRFIP2, NAA25, TDRD3, SSPN, PARG, SNX4, MT-ND6, KDM3B, DDI2, MAPK1IP1L, STAMBPL1, KCTD13, ARID1B, KHDC4, RNF145, C6orf89, KAT2B, HDAC4, ZNF107, ARHGAP25, FAF1, ST3GAL1, PIAS1, VTI1A, MOSMO, TAPT1, ADD3, QRICH1, MICAL2, HNRNPL, IKZF3, CPT1A, UBA3, TENT4A, FBXW11, SNTB1, CUL2, TTLL5, HERC1, ZNF75D, CLASRP, ZMYM1, TOGARAM1, MYCBP2, TRIOBP, LRCH3, USP13, RLF, ATF7IP2, PCBD2, DCAF1, INPP5A, RFTN1, SMYD3, CCDC15, PPP2R5E, TIGAR, SRGAP2C, MDM2, CREBBP, MIS18BP1, LIN9, RAPGEF1, SLC30A5, PARP14, WAPL, EHBP1, SNAPC3, ZNF346, DNAJC24, PPP6R2, RBBP4, TAOK3, CDK17, C2CD5, QSER1, TDP1, TTL, WRN, COG6, GABPB1, CNTRL, TFG, PDS5A, RCOR1, MTREX, RSBN1L, TBL1XR1, WDR6, GPR68, FUT8, GALK2, AKT2, NUP58, GPR132, STRADA, RUFY2, E2F3, SRBD1, CDK13, CERS5, RAPGEF6, LPCAT3, WSB1, SZT2, RB1, MED23, METTL16, PIGL, INPP5D, NFATC1, JADE1, STYK1, ACSF3, MICU1, SCG5, NUP43, NEDD9, C21orf91, NUP188, TNPO2, ZC3H18, ARNT, RABEP1, POLE, KMT2C, PCNX1, SHPRH, PPM1B, KBTBD2, COG5, TRAK1, VTA1, CCDC7, GPD2, FANCC, TBC1D22A, DYNC1LI2, LDAH, ZNF276, SPTBN1, STK3, CDK6, KDM6A, RPRD1B, WDR33, ARIH2, FAM193A, CNOT1, RC3H1, MECP2, CHD1, GIGYF1, ANKRD36, COA1, JAK3, HPS4, SLC38A10, RAD9A, MTMR2, SUPV3L1, XRCC4, ZBTB40, DHX30, HS2ST1, CCNY, AKAP10, ALG13, CREBZF, LNX2, DENND1B, MT-CYB, KIF1B, LRIG1, MVB12B, GNL3L, SLC9A8, MEAK7, GMCL1, ARHGAP1, METTL4, TAF4B, KAT7, PDZD8, UBAC2, RASSF1, ACAD9, NSMAF, DPP8, SUCO, CPPED1, DHX15, CABIN1, PPP2R1B, MMD, DEPDC5, PARP4, WDR74, PIK3CG, PTCD3, ARL5B, TTF1, PIGB, ZDHHC17, SCD, NRDC, ENTPD4, NEMF, RBL1, SMARCAD1, KIAA1958, ELF2, MFSD8, UBE4B, AP3M2, MT-ND4L, GAB3, FAM20B, HECTD4, SLCO3A1, KATNA1, MDFIC, PHKB, SRCAP, BUD13, MAPKAP1, ZNF282, COMMD10, POC1B, RAD51D, PABIR2, THOC2, CDKN2A, ADNP2, DENND3, ENOSF1, ITPR3, SNX25, RHBDD1, FRS2, TMEM154, GALNT10, NCOA3, STX8, MARK3, USP25, MEF2A, ARID4B, PRH1, PBX4, USP7, SGPP1, POMT1, GSTCD, BICD1, LDLR, RRAS2, TBCK, ATXN10, ATP11B, GXYLT1, AHRR, ANKRD33B, L3MBTL3, DGKH, ATRX, NFATC2IP, SRGAP2B, ZNF26, MTPAP, INPP5B, TPD52, HIRA, TRDMT1, LRIG2, HMGXB3, PPP1R13B, KLHL18, SLTM, PAFAH1B1, NISCH, VPS45, FILIP1L, AGPS, SLC30A7, TPK1, FAM168B, WASL, GTF2E2, ARL17A, INVS, RPRD2, ZNF518A, NFX1, DHX57, AGO1, HERC2, UNC13D, PBX3, DNM2, ZNG1A, ZNF718, ADAM10, BANP, DNAJC1, SIK3, TTC27, DHX35, CD2AP, CEMIP2, WNK1, AK3, BTD, RNF157, ADD1, CDADC1, AARS1, GLS, MTERF1, ZFAT, EWSR1, LCOR, UBXN7, HNRNPLL, MAGI3, CLOCK, STAU2, ATP6V0A2, ELL, TTN, TXNDC16, BCL2, HAPSTR1, MTBP, SCAF8, LRRC58, PLPP1, POM121, TAF3, CDS2, SCFD2, NAPB, RAB11FIP2, CLASP2, SREBF2, MCCC2, PPP1R12C, RARS2, TRPC4AP, LMF2, ARHGAP17, NSUN6, TM7SF3, YPEL1, VPS41, TAF1B, RAB12, INO80D, ZRANB1, SMCHD1, NCAPH, GUF1, MLXIP, TNFRSF11A, ZFY, POLK, ANKS1A, MTR, TANGO2, CCDC88C, PURB, ARHGAP4, NIPBL, INPP5F, ECPAS, MTRR, LAG3, UBTD2, SH3KBP1, TFDP2, VMP1, PRDM10, XPO4, LPP, PHF20, WDR37, SLC25A40, JMJD1C, MCOLN2, MT-CO1, NIN, RAD54L2, PTPRK, ARHGEF18, PTPN9, ADCY7, ZNF652, GTPBP1, SUSD1, ZNF680, DYM, CBLB, CYBC1, ANKRD36B, CHFR, DCTN4, MTMR1, ZNF544, ORC5, BCKDHB, ZNF714, ATF2, AUH, PUM1, GTF2I, MTAP, SENP6, CAB39, HADH, METTL8, NUP98, ARL17B, FBXL4, TANGO6, EHBP1L1, ZNF586, CEP192, ARID3B, CDK10, FARS2, MRTFB, DMTF1, NHLRC3, EHMT1, SLC25A26, FASTKD1, ZNF609, SEMA4D, TRAF2, NT5DC1, TMEM168, FLI1, S100PBP, SCYL3, BMAL1, SP3, ZC3H7A, NLRP1, FAM111A, VWA8, YLPM1, PKP4, CCDC82, RUNX3, CEP85L, HYCC2, VAV1, HLTF, PLCG1, ZNF236, ZNF121, PRR12, ANO6, XPNPEP1, ANKH, KRIT1, RAB11FIP1, DHRS7B, CCDC57, SSH2, PAXBP1, AGK, STIM2, TRA2B, NFATC2, RAB3IP, TSTD2, WASHC5, AXIN1, CRCP, ORC4, BMPR1A, C1GALT1, CCDC181, ZFAND4, FOXO1, RBM19, ZZEF1, CTDSPL2, LRRC40, MT-ND5, AGO2, CPSF7, KYAT3, TBC1D5, SEM1, ITFG2, SMYD4, DCAF7, EXOC4, CLCN6, NFKBID, TBC1D22B, TAF8, ELMO2, CD99L2, KLHL22, STXBP4, SMG7, ZNF146, DDX42, MED12L, PTAR1, FARP2, VPS13C, PLEKHA5, CASP8AP2, FBXW8, ERBIN, CDYL2, TRIM37, ATP2A2, FBRSL1, POT1, IL12RB2, TIAL1, INTS2, ERP27, FRYL, AFDN, ZC3H4, NPHP4, PIGN, EPB41L2, MAP3K14, ARGLU1, ZBED4, ERCC6L2, FAM76B, BRD4, BAG4, CTDP1, MED13L, ARHGAP19, MYO18A, MOB1B, ABHD3, MAEA, TCP11L1, WDR70, AOAH, ABTB3, PSTPIP1, GPR107, HMGXB4, PPP4R1, SIAH1, SLA, NF1, LONP2, TTC13, IBTK, ILKAP, ZFR, FBXW4, ATP11C, L2HGDH, TRMT11, MYO5A, USP32, AVL9, WDR73, USP45, BCL2L1, MICU2, NDE1, CTCF, TRAPPC9, MED14, UPF1, RIN3, INTS8, IP6K1, LRRFIP1, RAI1, KIF21A, APTX, ZNF207, DGKE, USP47, SPPL2B, REXO1, RBSN, ANKRD26, CNOT9, TAF1, INPP4B, PRP4K, PCM1, ZNF43, DOCK3, TOM1L2, ZCCHC8, NKTR, TXNDC11, GALNT3, AACS, CHUK, SEH1L, NUP153, NCK1, BDP1, ZNF736, PDE6D, KANSL1, HMG20A, PISD, R3HDM1, ZNF75A, MT-CO2, BLTP3B, MRPS27, RBM6, BCOR, DCAF5, ACACA, CMIP, MED27, APOLD1, BTRC, XPO5, UTY, FBXO31, TRIM21, PPP2R5D, TUBD1, GAB2, ILRUN, RAB43, THOC1, KIF16B, REV3L, PDK1, PPM1A, LCLAT1, C1orf159, DGKD, C19orf25, ZBTB44, ATP2C1, XPR1, NRDE2, NDUFAF5, ATG5, ACSL4, RPE, DLG1, ZNF280C, ATF6B, TGFBR2, RNF213, TMEM62, MAP4K4, PTK2B, ZNF654, TASOR, ERAP1, PABIR3, PHF12, ELP3, REV1, FAM135A, EXT2, TYW1B, IREB2, WDR41, ROCK2, UBE3C, CS, GNAQ, CHD6, DROSHA, WWC3, STK26, NUFIP2, SLAIN1, ERCC8, PALM2AKAP2, USP49, PEAK1, CEP97, YEATS2, TMEM39A, TCF20, DYRK1A, SRPK2, ANKRD44, CENPC, ZNF875, AMFR, PMS1, GCN1, ORC2, RNF121, PEX26, EXT1, AAGAB, KLHDC10, ARHGAP15, KCTD20, SUPT20H, AHI1, ITPKB, TRERF1, ATP2B4, ANKRD17, GATAD2B, KIF24, PPP3CB, ZNF280D, CBFB, AREL1, USP28, HIF1AN, NECTIN3, SLC35D1, AMMECR1, APPL2, SMAD4, CENATAC, RC3H2, KIAA1328, SS18, RPTOR, TNFAIP8, CDC73, AP4E1, SELENOI, CELF1, ZNF124, RUNX2, CDKAL1, MBTD1, BRD1, AP1G1, HERC4, SHQ1, CCDC146, SNRK, ZNF76, GSDMB, SIN3A, CUL4A, SCCPDH, MTMR4, IL12RB1, MIDEAS, EEF2K, MAP3K11, AEBP2, TMEM87A, FNTB, PPP2R2B, TMLHE, MAD1L1, NPAT, NLK, HBS1L, PRMT7, INTS4, CCNT2, FIP1L1, CEP350, KLHL2, ESYT2, KIAA0825, AOPEP, VEZT, NT5C2, PIBF1, WDR20, PHACTR4, GBF1, GNPAT, XPO6, PPP1R12B, ST8SIA4, ELP4, DIDO1, APPBP2, TAF2, TMTC2, BIVM, TMEM135, BORCS5, PHC3, ELMOD3, USP34, MGA, PPP3R1, SAMD3, ARL6IP6, MGMT, SSH1, TGFBR1, CHD7, ETNK1, DZIP3, MED17, FOCAD, HYCC1, ZNF337, NOTCH1, GRAMD1B, SMARCAL1, EP400, NFATC3, POM121C, DPF3, PRPSAP2, PPA2, ZBTB1, INPP4A, NBAS, NNT, N4BP2, VPS36, YARS1, PDE4B, VPS50, FCHSD2, ANKMY1, LARP4, PEX14, PSME4, DLST, BRWD1, CDK5RAP1, ATF7, ZNF410, IARS1, KRI1, SLC20A2, CEP95, TMEM71, CERK, SHLD2, ZDHHC13, BAZ1B, PTBP2, EMSY, STRN, CPEB3, TRAPPC8, INTS1, TGFBRAP1, TBC1D2B, SNX14, CNOT2, PRMT3, RERE, ANAPC10, MIMS1, METAP1, MBP, KAT6B, DPH6, ANAPC4, PAXIP1, UBE2E3, CCDC171, CD46, MAP4K1, QRSL1, MT-CO3, GPHN, GMEB1, NR2C1, TEX10, MMS19, POLR2J3, FBXO22, OTULINL, FHIT, DENND1A, ZDHHC18, UBE2K, ANKLE2, PRKAG1, CPLANE1, TLK2, STAG2, RALGAPA2, ANKIB1, RNF168, ADCY9, FIRRM, BRAT1, CRYZL1, RINT1, MBOAT1, ARIH1, UBE2W, TCTN3, ARL13B, TMEM131L, SLC71A2, SMG6, KIF3A, TFB1M, GPAT4, SIMC1, ZMYM4, SNTB2, HACE1, DDHD2, CBR4, SUPT3H, ATP10A, PIK3R4, KIZ, MLLT10, ZNF148, CHCHD3, GCNT1, SLC35F5, RIF1, RAF1, MAN2A2, RBM41, USP37, SLC71A1, ZXDC, PPP2R2A, AP3S2, ABCC4, KIAA0586, HNRNPH1, DDX11, ZNF66, TAOK1, GOLGA1, RABGAP1, TOP6BL, PACSIN2, COP1, WWOX, WWP2, WDR27, HDAC7, RSPRY1, NAA35, YAF2, PAN3, NCBP1, DDB2, ANGEL2, FANCL, GRIPAP1, PCCA, EDRF1, TMEM116, FBXO21, VPS39, PRPF38B, DHRSX, GLYR1, MSL2, METTL15, GLMN, RUNX1, SND1, LMTK2, PRKCA, TNPO3, ZNF827, GCFC2, RSF1, CEPT1, PUS7L, AP1B1, TYW1, OTUD7B, GALNT2, SPON2, TSEN2, CRTC3, ASH1L, SLC9A6, RALGDS, FOXN2, SLC39A11, RAP1GDS1, SRSF12, PICALM, PREX1, MAP2K1, NHLRC2, CEP43, GRK3, ERICH1, AKAP9, SLC11A2, CALU, NF2, MLH1, HMBOX1, CTBP1, NPEPPS, ZC3H3, MKLN1, ACAD10, PILRB, UBR3, SPEN, LSM14A, CSNK2A1, SP4, XXYLT1, LANCL1, MED24, MBNL2, SERTAD2, RPS6KA5, NSUN3, ARK2N, STK10, ITPR1, APLF, SLC38A9, ZNF675, RASA1, AVEN, E2F7, KLHL5, SOCS4, RNF138, IQCB1, PRRC2C, TAF5L, MTA3, IMMP2L, TNPO1, ZNF141, REPS1, ATG2B, STAU1, ZNF33A, SLC7A6, LTN1, STAT5B, PCNX4, INTS9, STK24, TMEM165, SMAD2, FBXL5, GMEB2, AFG2A, BTBD9, UBE4A, AP3B1, TOP3A, EFL1, MTM1, TBCD, PRRC2A, DDX50, MBD3, TTBK2, BLZF1, ZNF800, ASXL2, TTC39B, ADK, DDX17, ATXN1, ARFGEF2, ITGA2, ARHGEF6, EXOC6B, CDYL, CAPN15, NOL9, CREB3L2, POLR3A, RNF115, KATNAL1, SLC4A7, CREB1, CCDC6, CPSF6, LNPK, COPG2, MINDY3, KCMF1, EIF2AK3, ARSB, TMEM117, FBXO46, USP15, NPHP3, CNNM2, SPICE1, SLC30A6, DIS3L, RNF111, IL15RA, PGS1, FNDC3A, NUP214, DNAJC11, TACC1, ARHGEF9, EED, SETD2, SIL1, SEC61A2, PHRF1, NUP133, CAMSAP1, GYS1, DCLRE1C, SLC9A7, ITPR2, MAP2K5, HSH2D, RNF19A, PIGX, FAM91A1, PPP1R21, HUWE1, MFSD6, UBAP2, MORC2, CCDC14, RBM43, ZNF431, PCSK7, ACBD6, RASA2, FAM120B, CAMK2G, TBC1D31, TRIM66, ARHGEF7, RBM10, PTPN2, UBR1, UBE3D, MAP3K7, ADGRE5, HECTD1, BRWD3, LMBRD2, MIGA1, LATS1, FAM184A, CCAR2, MFHAS1, ANKRD28, HTT, CDIN1, MAPK1, PAM, ARMC2, EXOSC10, ATAD2B, SLC9A9, ANKRD27, PRRC2B, PIKFYVE, NBEAL1, ITPK1, SMG5, HELZ, OSBPL9, GFPT1, FOXJ3, FAM3C, FBH1, OBI1, EPG5, PPP6R3, MAPK8IP3, ANAPC5, WWP1, FKTN, ABL1, ITGB3, CEP135, TRAPPC10, SFI1, ANO10, FAM53B, TNKS, ZNF507, LRRC8B, ARHGAP21, SSBP3, ATG16L1, SEC24B, METTL14, GIT2, PPME1, NDUFAF6, ZNF100, DNASE1, ASCC2, ARID1A, TM2D1, SLC25A16, PPP1R12A, NARS2, ABHD18, AMBRA1, ZNF738, ZFP91, YY1AP1, LIMD1, SCAP, RAB28, LRRC8D, RFX3, MICAL3, ARHGAP35, NAB1, EIF4ENIF1, ZNF700, NCALD, PHIP, ANKRD10, SFMBT1, ASH2L, SBNO2
